Source: Rummagene, which extracts columns of genes from supplementary tables. Genes are given as human symbols even where the study used another organism, and not in the table's order.

Genes (6): MAX, EP300, FOXA1, TP53, ATF2, ELK4
Column: Table4.XLSX-12h_exp-Table_S4-1_TFs_potentially_regulating_the_differentially_expressed_genes_in_zebrafish_exposed_to_0_3_µM_MBZ_for_12_h
Caption: eyes exposed to MBZ for 12, 24, and 36 h are listed in Table **S4-1, S4-2**  TFs potentially regulating the differentially expressed genes in zebrafish exposed to 0.3 μM MBZ. (S4-1) 12 h exposure; (S4-2) 24 h exposure; (S4-3) 36 h exposure  Click here for additional data file

Genes (9): TAF7, MAX, TCF3, FOXM1, POLR2A, CHD1, ATF2, POU2F2, MEF2A
Column: Table4.XLSX-24h_exp-Table_S4-2_TFs_potentially_regulating_the_differentially_expressed_genes_in_zebrafish_exposed_to_0_3_µM_MBZ_for_24_h

Genes (6): JUN, EP300, TEAD4, JUND, NFIC, ATF2
Column: Table4.XLSX-36h_exp-Table_S4-3_TFs_potentially_regulating_the_differentially_expressed_genes_in_zebrafish_exposed_to_0_3_µM_MBZ_for_36_h

Genes (41): CPA2, JPH2, VRK2, MDM2, CTBP2, PHLDA3, RSPO1, HSPA1L, MMP2, SLC35A5, FOS, CYP1A1, VANGL2, ATP2A1, CCNG1, CNTN2, LYRM1, SLC7A7, CASP8, MKRN2, FOXRED2, EXTL3, CKM, JUN, CAMK1, H3C1, PAK5, MYL10, MYH7, AQP9, TP53, MB, FADS2, SULT4A1, PARP3, MYL1, MATN1, FERMT2, MYH4, ANKRD50, TNNT3
Column: Table1.XLSX-12h-Unnamed_5
Caption: < 20% at 12, 24, and 36 h of exposure are shown in Table **S1-1, S1-2**  Genes dysregulated in zebrafish exposed to 0.3 μM MBZ. (S1-1) 12 h exposure; (S1-2) 24 h exposure; (S1-3) 36 h exposure  Click here for additional data file

Genes (50): CTSC, FADS2, SLC7A7, H3C1, RASL11B, THNSL2, PARP3, CD53, SMG1, HTATIP2, TP53, VRK2, CYP1A1, TPPP3, LGSN, AGT, CCNG1, PTPN6, PLEK, SCCPDH, CRYGN, JUN, MYL7, GSG1L, ADCY2, DNASE1L3, GFUS, SULT4A1, KLHL31, PVALB, FOS, RPE65, NDUFS1, ANKRD50, RSPO1, PHLDA3, ATF3, FILIP1L, CASP8, MMP2, GTPBP1, POMC, LGALS9, H2BC21, RRAD, MDM2, DUSP2, ZFAND5, SOX9, NOS2
Column: Table1.XLSX-24h-Unnamed_5

Genes (117): RSPO1, THRB, VIP, HAO2, CGA, CD53, MDM2, PRPH, INHBA, SOCS3, IRX4, PARP3, TSHB, CDC50B, CLU, SLC16A9, MXD4, C8orf76, CPA2, MB, IRF9, RRAD, LIM2, HAO1, PRDM1, CEBPD, SLC67A1, PHLDA3, TMEM192, HEYL, FOS, CTBS, SLC13A2, DAPP1, MYH4, BAIAP2L1, PRSS48, MYBPC1, MGST2, SAT2, IGF1, ANXA3, TTN, PTGS2, JUN, ATF3, SNCG, ZNF750, CRYAA, TG, FABP7, PAX5, GUCY2D, STAT3, TPPP3, CCNG1, DNASE1L3, VRK2, TLCD1, CRYBB2, MSRB2, ANKRD50, TP53, LGSN, ANKRD9, TAC1, LGALS9, CTSC, ING2, EFHC1, USH1C, MKRN2, CA4, GSPT1, C18orf21, FILIP1L, PPL, CRYGN, HOXB2, HBE1, HLA-B, TCIM, POU4F2, CSHL1, CYP1A1, CLDN4, ERRFI1, TMPRSS13, CRYBB1, GLRA1, GATD1, H4C15, PLA1A, NGB, SELENOP, RORB, CRYBA2, CLDN6, CASP7, VAMP8, FGA, TMEM45B, CRYBA4, KAT2B, INPP5F, CASP8, PRDM5, DRC11, ARRDC2, SLC7A7, DUSP2, NPY, TENT5C, LCTL, RAB43, ELOVL1, SYNPR
Column: Table1.XLSX-36h-Unnamed_5

Paper: PMC4789406
